Gene lists read by software from the paper's tables and supplementary files (Rummagene). Names were converted to human gene symbols, whatever the organism studied; row order is not kept.

Genes (8): ADGRV1 CDH23 CLRN1 MYO7A PCDH15 USH1C USH1G USH2A
Column: CGE-99-226-s001.docx-2-Usher_Type_and_Gene
Caption: Usher syndrome. Visual field and visual acuity are presented in Table 2 and Table **S5**  Data S1: Supporting information  Click here for additional data file

Paper: PMC7821283
